Paper: PMC8412370
Gene lists read by software from the paper's tables and supplementary files (Rummagene). Names were converted to human gene symbols, whatever the organism studied; row order is not kept.

Column: pgen.1009726.s001.docx-3-Gene
Caption: 5% in cKCs, at a false discovery rate (FDR) of 1.5% (Fig 1 in **S1 Text**)  Supporting figures and tables.This file contains all supporting figures and tables referred to in the manuscript.(DOCX)  Click here for additional data file
Genes (5): FGF4 FGF5 GHR KRT71 SMAD2

Column: pgen.1009726.s001.docx-15-Gene
Genes (5): MLLT10 NEBL RPL13A RPL32 SKIDA1

Column: pgen.1009726.s002.txt--gene_name
Caption: 2,933,658 insertion and deletions (InDels), 5,392 large deletions and 3,924 copy number variants (CNVs) (**S1**)  Large deletions detected in sequenced dogs.Location (chr, start, end) and size (length in bp) of large deletions detected in the 160 dog genomes and found to be segregating in at least two of the sequenced individuals. For deletions overlapping genes, gene name (gene_name), ensemble gene id (gene), ensemble transcript id (transcript), gene description (description) and gene ontology terms (GO-annotations) associated with the gene are reported. deletions overlapping conserved elements are flagged as conserved (phastcon) and the highest phastcon lod score within the boundaries of the deletions is reported (phastcon_lod). Average allele frequency of reference (breed_name_A) and deletion (breed_name_B) allele, total number of chromosomes sampled per breed (breed_name_sz) and average pairwise breed differentiation for the deletion (breed_name_fst) is reported for each breed. Total differentiation across the entire sample (total_FST) is also reported for each deletion.(TXT)  Click here for additional data file
Genes (1174): AAGAB ABCA13 ABCA4 ABCA5 ABCB1 ABCB5 ABCC2 ABL1 ABR ACER1 ACOXL ACTN2 ADAM10 ADAM18 ADAMTS12 ADCY1 ADCY10 ADCY2 ADD3 ADGRA3 ADGRG7 ADGRL3 AFF1 AFF3 AGBL1 AGMO AGPAT4 AHI1 AK5 AK7 AKAP6 AKNA ALG6 ALKBH1 ALKBH2 ALOX12 AMPH AMZ1 ANAPC1 ANGEL2 ANK3 ANKDD1A ANKRD17 ANKRD22 ANKRD42 ANKRD44 ANKRD55 ANKS1B ANO2 ANO3 ANP32E ANTXR1 AP3B1 APH1B APOL6 ARCN1 ARFGAP3 ARFGEF3 ARHGAP10 ARHGAP12 ARHGAP15 ARHGAP24 ARHGAP26 ARHGEF3 ARHGEF4 ARID2 ARL15 ARL6IP1 ARMC2 ARMH1 ARMH4 ART3 ASAP1 ASB18 ASH1L ASIC2 ASIP ASPH ASTN2 ASXL2 ATAT1 ATE1 ATF7IP ATG10 ATL3 ATP11A ATP2C2 ATP9A ATRN ATRNL1 B4GALNT3 B4GALNT4 BAG4 BAG5 BANK1 BBOX1 BCAR1 BCHE BCKDHB BEND4 BHMT BLTP2 BLTP3A BMERB1 BMPR1B BMPR2 BOC BRI3BP BRINP3 BSN BTBD10 BTBD9 C10orf67 C11orf65 C18orf63 C3orf52 C4orf17 C5 C5AR1 C6orf89 C8B C8orf34 C9 C9orf72 CA12 CA13 CABLES1 CACNA1B CACNA1C CACNA1E CACNA2D2 CACNG2 CADM1 CADM2 CADPS CADPS2 CALR3 CALU CAMK1D CAMTA1 CAP2 CAPN1 CAPN8 CARMIL1 CASP14 CASP9 CCDC138 CCDC148 CCDC171 CCDC178 CCDC18 CCDC198 CCDC60 CCDC63 CCDC9 CCDC90B CCSER1 CD2AP CD44 CD8A CD9 CDADC1 CDC25A CDC25C CDH12 CDH8 CDH9 CDK14 CDK6 CDKAL1 CDKL2 CDKL3 CDKL4 CDS1 CEBPB CELSR1 CENPU CEP128 CEP135 CEP41 CEP72 CEP76 CERKL CERS6 CFAP298 CFAP299 CFAP46 CFAP53 CFAP61 CFAP69 CFAP70 CFAP92 CFAP97 CFI CFLAR CGNL1 CHCHD3 CHD2 CHD7 CHEK1 CHID1 CHRNA6 CHRNB3 CLCA4 CLIP4 CLSTN1 CLVS2 CLYBL CMC2 CNBD1 CNGA1 CNOT10 CNTN3 CNTNAP2 CNTNAP5 COG7 COL19A1 COL24A1 COL28A1 COL4A2 COL4A3 COL4A4 COL5A2 COP1 COPG2 CORIN CORO2A CPB1 CPD CPNE4 CPQ CPVL CRB1 CREB5 CRELD2 CREM CRISP2 CRPPA CSAD CSMD1 CSMD2 CSMD3 CSNK1A1 CSPG5 CSRNP3 CTCFL CTDSPL2 CTNND2 CUBN CWF19L2 CYP7A1 CYYR1 DAB1 DAB2 DACH1 DAP3 DCAF5 DCC DCDC2C DCLK2 DDAH1 DDX23 DECR1 DEGS2 DENND10 DENND1B DENND2A DENND4A DENND5B DGKB DGUOK DHX29 DHX32 DIAPH3 DIS3L2 DLGAP1 DLGAP2 DLGAP4 DMBT1 DMGDH DMRT1 DNAAF8 DNAH11 DNAH5 DNAH8 DNAH9 DNAI4 DNAJC15 DNAJC5B DNER DOCK1 DOCK3 DOCK7 DOK6 DPP10 DPP8 DPYD DR1 DRC9 DRD2 DSCAM DTD1 DUS2 DXO DYNC1I1 DYNC2I1 DYNLT2 DZIP3 ECE1 ECE2 ECT2 EEIG2 EFCAB11 EFCAB5 EFCAB8 EFTUD2 EGF EGFLAM EGLN2 EHD4 EIF3A EIF3H EIF4E EIF4G3 EIPR1 ELAVL4 ELK3 ELMOD1 ELOVL6 EMCN EML2 EML5 EML6 ENDOU ENPP3 ENTPD5 EPB41L4A EPB41L5 EPHA5 EPM2A EPS15 ERBB4 ERC2 ERCC3 ERCC6L2 ERICH6B ERN1 ESR1 ESR2 ETNPPL ETS1 EXOC1 EXOC2 EXOC4 EXOC6B EXOSC2 EXT1 EYA1 EYA4 FAM13A FAM193A FAM20C FAM216B FAM89A FANCA FANCC FANCI FARP1 FARP2 FBLN2 FBN2 FBRSL1 FBXL20 FBXL7 FBXO11 FBXO36 FCHO1 FER1L5 FERMT2 FGD5 FGF1 FGF12 FGF14 FGF5 FGL1 FH FHIT FHOD3 FKBP5 FMNL2 FOCAD FOXP1 FOXP2 FRAS1 FREM2 FRMD4B FRYL FSTL5 FUT8 FZD6 GABRA1 GABRA2 GABRB2 GABRB3 GABRD GABRR3 GALK2 GALNT13 GALNT5 GALNTL6 GAREM1 GAS2 GBA3 GCFC2 GCN1 GEMIN5 GFRA2 GGH GLCE GLDC GLI2 GNA12 GNAO1 GNG4 GPATCH1 GPC5 GPD2 GPI GPLD1 GPNMB GPR158 GPR39 GPR87 GPX5 GRB10 GRB2 GREB1L GREM2 GRIA4 GRIK2 GRIK3 GRIN2B GRK5 GRM1 GRM5 GRM7 GRM8 GSAP GSDME GTF3C3 GUCY1A2 GYG1 HACE1 HBS1L HDAC4 HERC4 HERC6 HHIP HHIPL2 HLTF HMCN1 HOMER2 HRH2 HSD17B12 HSDL2 HSF5 HSPBAP1 HYDIN IBTK IFT56 IGF1R IGF2BP1 IGF2BP3 IGSF11 IKZF3 IL16 IL1RAP IL1RN IL2RA IL31 ILDR2 INTS2 INTU IQCB1 IQCH IQGAP2 IRAK2 IRX5 ITGA1 ITGAV ITGB2 ITGB3BP ITGBL1 ITIH5 ITPK1 ITPRID1 KANSL1 KCNAB1 KCNG3 KCNG4 KCNH1 KCNH7 KCNH8 KCNIP4 KCNJ3 KCNJ6 KCNK10 KCNMA1 KCNQ1 KCNQ5 KDM2B KDM3B KDM5A KHDRBS2 KIAA0825 KIAA1328 KIF16B KIF17 KIF26B KIF5C KIFBP KIN KL KLHL1 KLHL2 KLHL24 KLHL32 KLHL6 KLHL7 KPNA7 KRT4 KRT5 KRT9 KSR2 KTN1 L3MBTL4 LAMA5 LAMP1 LARGE1 LBH LCORL LDAH LDB2 LDHC LDLRAD3 LDLRAD4 LEMD1 LEPROTL1 LIMA1 LIMCH1 LIN54 LIPC LIPI LMBRD1 LMLN LMOD3 LOXL2 LRBA LRMDA LRP11 LRP1B LRP6 LRPPRC LRRC27 LRRC52 LRRC58 LRRC69 LRRC7 LRRIQ1 LSAMP LSM8 LURAP1L LY9 LYPD6 M1AP MACO1 MAMDC2 MAP1B MAP2 MAP3K9 MAP4 MAPK10 MAPRE3 MARK3 MAST2 MAST4 MBD3L1 MBLAC2 MBOAT1 MBOAT7 MCCC2 MCEE MCF2L2 MCM4 MCM8 MCPH1 MCTP2 MCUB MED13L MEGF10 MEGF11 MELK MEP1A METTL15 METTL16 METTL21A METTL8 MFSD8 MGAT5 MGMT MIA3 MICU1 MISO1 MLLT10 MLXIP MMP16 MMS22L MN1 MND1 MOB1A MOCS2 MOSMO MPDZ MRE11 MRPL1 MRPL19 MRPL20 MRPL33 MRPL39 MRPL47 MRRF MSH2 MSLN MSRA MSRB3 MTERF1 MTF1 MTF2 MTFMT MTX2 MUC17 MUCL3 MYH1 MYH13 MYLK MYO16 MYO18B MYO19 MYO1D MYO5A MYO5B MYOM3 MYRIP NAALADL2 NALCN NAMPT NAV2 NBAS NCAM2 NCKAP1 NCKAP5 NCOR1 NCOR2 NCSTN NDST4 NDUFAF2 NDUFAF7 NDUFC1 NECAB1 NECTIN1 NECTIN2 NEK1 NEK10 NEK11 NEO1 NEURL3 NFATC3 NFKB1 NFX1 NFYA NGEF NGLY1 NHSL1 NIBAN1 NIFK NIN NKD1 NME9 NOL10 NOL4L NOXRED1 NPAS3 NPHP4 NPR3 NRDE2 NRP1 NRP2 NSD1 NSUN7 NTM NTNG1 NTSR1 NUBPL NUDT8 NWD1 NXN NXPH1 OCA2 ODF2 OLFM4 ONECUT1 OR2M4 OR6F1 ORC3 OSBPL10 OTOP1 OTOS OXR1 P4HA1 PACSIN2 PAFAH1B1 PALLD PALM2AKAP2 PAM PAN3 PANK2 PARD3B PARP15 PATJ PAX2 PBX1 PCCA PCDH15 PCDH7 PCED1B PCGF6 PCSK1 PCSK2 PCSK5 PDE10A PDE1C PDE2A PDE3B PDE4D PDE4DIP PDE7A PDE7B PDE9A PDGFD PDSS2 PHACTR1 PHF20 PIBF1 PIGK PIGL PIP4P2 PIP5K1B PITRM1 PKD1L1 PKHD1 PKNOX2 PKP2 PLCB3 PLCH2 PLCL1 PLD5 PLEKHA7 PLEKHA8 PLEKHM3 PLOD2 PLXDC2 PM20D2 PML POC1B POLI POLK POLR2B POLR3B POMGNT2 POU6F2 PPFIBP2 PPIP5K2 PPL PPP1R2 PPP1R42 PPP2CB PPP2R5C PPP2R5E PPP4R3B PRC1 PREX1 PREX2 PRICKLE2 PRKAG2 PRKAR2A PRKCI PRKD3 PRKG1 PROM1 PRPF6 PRPSAP2 PRR16 PRRX1 PSMA5 PSMA6 PSMC6 PSMD11 PSMD12 PSME4 PTCHD4 PTGFR PTPN1 PTPN23 PTPRA PTPRD PTPRE PTPRG PTPRM PTPRN2 PTPRO PXMP2 QRFPR QRSL1 RAB18 RAB23 RAB27B RAB32 RAB3GAP1 RAB3GAP2 RAB4A RABGAP1 RAD51C RALBP1 RALGAPA2 RANBP17 RANBP9 RAP1GAP2 RAP1GDS1 RAPGEF5 RAPH1 RARB RASGRP3 RASSF6 RB1 RBL2 RBM25 RBMS3 RCSD1 REC114 RESF1 RGS20 RGS3 RGS6 RGS7 RILPL1 RIPOR2 RMDN2 RNASEK RNF180 RNF217 RNF220 RNF224 RNF32 RNLS ROBO1 ROR1 RP9 RPF2 RPL10L RRN3 RRP1 RSBN1 RSF1 RSPO2 RSRC1 RTN1 RUBCN RUNX1 RUVBL2 RXFP1 RYR2 RYR3 SACK1B SAE1 SAMD4A SAMM50 SART3 SASH1 SBF2 SCARB2 SCD5 SCFD2 SCRN3 SCUBE2 SCYL2 SCYL3 SDK1 SEC14L1 SEC22A SEC22B SEC24B SEC31A SEH1L SEL1L3 SENP6 SERAC1 SERPINE3 SESN3 SETBP1 SETD4 SF3B6 SFI1 SFXN5 SGCZ SGK1 SH3GL3 SH3RF3 SHANK2 SIDT1 SIK2 SIRT5 SKA3 SLC12A1 SLC12A6 SLC13A1 SLC13A5 SLC14A2 SLC17A1 SLC17A8 SLC22A23 SLC22A3 SLC24A2 SLC25A37 SLC26A8 SLC2A13 SLC2A2 SLC2A9 SLC30A9 SLC36A2 SLC41A2 SLC44A5 SLC46A1 SLC4A10 SLC4A4 SLC5A11 SLC5A4 SLC6A11 SLC6A12 SLC7A11 SLC9A9 SLC9B2 SLC9C2 SLCO5A1 SLIT2 SLIT3 SMYD2 SNTA1 SNTB1 SNTG1 SNTG2 SNUPN SNX1 SORCS1 SORCS3 SOX13 SP1 SPATA17 SPEN SPIDR SPINK5 SPINT2 SPIRE1 SPOCK3 SPRED1 SPRED2 SPRYD7 SRBD1 SRGAP3 SRSF11 SSBP2 SSH2 ST6GAL1 ST6GALNAC3 ST8SIA1 STAB2 STAP1 STARD13 STK17A STK32B STK36 STK38 STK39 STK40 STN1 STOX1 STPG2 STRADA STRBP STT3B STX8 SUCLA2 SUCLG2 SUMO1 SUSD1 SV2C SYCP1 SYNE1 SYNE2 SYT10 SYT11 SYT9 TAC4 TACO1 TACR1 TAFA3 TANC1 TANC2 TANGO6 TBC1D1 TBC1D30 TBC1D4 TBC1D8 TBCK TBPL2 TBX15 TCF12 TECPR2 TECRL TENM3 TERB1 TESK2 TEX2 TEX9 TFAM TFCP2L1 TFDP2 TFEC TGFBR1 THAP4 THAP8 THSD4 THSD7A TIGAR TJP2 TLCD1 TLL1 TLN2 TM9SF2 TMC5 TMC7 TMEM117 TMEM132D TMEM156 TMEM163 TMEM165 TMEM178A TMEM207 TMEM216 TMEM255B TMEM65 TMOD3 TMTC2 TMX4 TNIK TOMM70 TOPBP1 TP63 TRA2A TRABD2A TRAM2 TRANK1 TRAPPC9 TRHDE TRHR TRIM27 TRIM67 TRIO TRIP11 TRPM3 TRPM4 TSGA10 TSPAN15 TTC29 TTLL11 TTLL4 TUBB2B TUBGCP4 TUSC3 TWSG1 TXNDC11 TXNDC16 TXNRD1 UBAC2 UBAP1 UBE3C UBE4A UBTD2 UBXN8 UCHL5 UFD1 UGGT1 UGT8 UHRF1 UHRF2 ULK4 UNC13C UNC5C UNC93A USH2A USP13 USP14 USP25 USP28 USP3 USP39 USP46 USP48 USP50 UTRN UVRAG VCL VDR VPS13C VPS50 VPS8 VRK2 VSTM2A VSTM4 VWC2L VXN WDFY3 WDFY4 WDPCP WDR19 WDR49 WDR7 WDR70 WDR73 WFDC3 WIPF2 WLS WRAP53 WT1 WTIP WWC1 XIRP2 XKR4 XKR5 YAP1 YEATS2 YWHAZ YY1 ZBTB35 ZBTB44 ZC3HAV1 ZFAND3 ZFAT ZFPM2 ZMAT3 ZMPSTE24 ZMYM2 ZMYND8 ZNF22 ZNF235 ZNF423 ZNF564 ZNF566 ZNF577 ZNF582 ZNF704 ZNF839 ZNRF3 ZRANB3 ZSWIM2

Column: pgen.1009726.s003.txt--gene_name
Caption: and deletions (InDels), 5,392 large deletions and 3,924 copy number variants (CNVs) (S1 and **S2 Data**)  Large copy number variants detected in sequenced dogs.Location (chr, start, end) and size (length in bp) of CNVs detected in the 160 dog genomes and found to be segregating in at least two of the sequenced individuals. For CNVs overlapping genes, gene name (gene_name), ensemble gene id (gene), ensemble transcript id (transcript), gene description (description) and gene ontology terms (GO-annotations) associated with the gene are reported. CNVs overlapping conserved elements are flagged as conserved (phastcon) and the highest phastcon lod score within the boundaries of the CNV is reported (phastcon_lod). Average diploid copy number (bread_name_CNV), range of diploid copy numbers (range_bread_name), where measures in each individual is separated by “_”, and average pairwise breed differentiation for the CNV (breed_name_VST) is reported for each breed. Total differentiation across the entire sample (total_VST) is also reported for each CNV. ANOVA reports p-values from anova analysis testing if average copy numbers deviate between breeds.(TXT)  Click here for additional data file
Genes (1110): AARS1 AATF ABCA1 ABCB4 ABCB9 ABCG1 ABL2 ABR ACACA ACAD9 ACAP2 ACER3 ACOXL ACSS1 ACTR10 ACTR3 ACVR1 ADAM17 ADAM18 ADAMTS16 ADAMTS2 ADAMTS20 ADAMTS6 ADAMTS9 ADCY2 ADCY8 ADGB ADGRB3 ADGRG3 ADGRL3 ADGRV1 ADIPOQ ADIPOR2 ADK ADPRH AFF3 AGK AHR AIDA AKAIN1 AKAP13 ALDH3A2 ALDH4A1 ALDH7A1 ALG6 ALK ALMS1 ALOX12B ALOX5 ALX4 AMBRA1 AMD1 AMDHD1 AMPD1 AMPD3 ANGEL1 ANGPTL5 ANK2 ANKFN1 ANKRD12 ANKRD28 ANKRD55 ANKS1B ANO3 ANTXRL AP3B1 AP5M1 APBB2 APH1B APMAP APP ARAP2 ARFGAP1 ARFGEF3 ARHGAP10 ARHGAP17 ARHGAP20 ARHGAP24 ARHGAP26 ARHGAP27 ARHGAP31 ARHGAP32 ARHGAP42 ARHGEF10 ARHGEF28 ARHGEF5 ARHGEF7 ARID4B ARL3 ARMH3 ASAP1 ASCC3 ASH1L ASTN2 ATAD2B ATF7IP ATG7 ATM ATP11B ATP1A4 ATP2B4 ATP2C1 ATP8A1 ATP8B4 ATXN1 ATXN2 ATXN7 B2M B3GLCT B4GALNT4 BAALC BABAM2 BACH1 BAG4 BANK1 BCAN BCAS3 BCAT1 BCAT2 BCHE BEND5 BEST3 BICRAL BIN2 BIRC7 BLTP1 BMPER BMPR1B BPIFB6 BRINP1 BRINP3 BTRC C10orf67 C19orf12 C1orf21 C2orf69 C4orf33 C5orf15 CABLES1 CACHD1 CACNA1D CACNA2D1 CACNG2 CAD CAMK4 CAPN8 CAPRIN2 CARD6 CARMIL1 CARMIL2 CASP7 CAV2 CBFA2T2 CBL CBLB CCAR1 CCDC15 CCDC171 CCDC174 CCDC34 CCDC38 CCDC50 CCDC60 CCDC69 CCDC80 CCDC83 CCDC90B CCL7 CCNY CCT6A CD109 CD226 CD248 CD3E CD48 CD59 CD82 CDC14B CDCA7L CDH13 CDH26 CDH4 CDK12 CDK6 CDV3 CECR2 CENPL CENPQ CFAP299 CFAP44 CFAP95 CFDP1 CHAF1A CHCT1 CHMP2B CHN2 CHRFAM7A CIAPIN1 CIC CINP CKS2 CLASP1 CLEC7A CLIC6 CLMB CLN8 CLTC CLYBL CMBL CNBD1 CNGB3 CNKSR3 CNOT10 CNOT9 CNTNAP4 CNTNAP5 COA7 COBL COG6 COL13A1 COL22A1 COL5A2 COL6A3 COL9A2 COLEC12 COMMD10 COPZ1 CORO2B COXFA4L3 CPB1 CPB2 CPD CPEB2 CPNE3 CPT1A CREB5 CRLS1 CRTC3 CRYL1 CSAD CSMD1 CSMD2 CSMD3 CSNK1G3 CSRNP1 CTNNA1 CTNNA3 CTNNB1 CUBN CWC27 CYP19A1 CYP2R1 CYRIB D2HGDH DAAM1 DAGLB DCC DCTN4 DDAH1 DDX10 DDX60 DEK DENND1A DEPDC5 DERA DGCR8 DGKB DGKI DGUOK DHRS7 DHX29 DIAPH3 DLEC1 DLG1 DLG2 DMAC2 DMBT1 DMGDH DMRTA1 DMXL2 DNA2 DNAH11 DNAJC15 DNM1 DNM3 DOCK1 DOCK2 DOCK5 DPH6 DPP4 DPP6 DPT DPYD DRG1 DRG2 DSG4 DTHD1 DUOX1 DUS2 DUSP22 DYM DYNC2I2 DYSF EBF1 EBF3 ECH1 EED EEPD1 EFCAB3 EFCAB6 EFHD1 EFR3A EHBP1 EIF1 EIF2AK2 EIF2AK4 EIF3H ELAVL2 ELF1 ELMO1 EMC9 EMILIN2 EML5 ENPP1 ENTPD6 EPB41L4A EPB41L4B EPHA5 EPHB1 EPM2A ERBB4 ERBIN ERG ESCO2 ESD ESRRG ESYT2 ETFA ETNK1 ETV6 EVC2 EXOC4 EXOC5 EXOC6 FAAP24 FAM107B FAM135B FAM13A FAM167A FAM184A FAM186A FAM20C FAM8A1 FANCC FARP1 FAS FAT3 FBN2 FBXL2 FBXL4 FBXO11 FBXO31 FBXO36 FBXW11 FCRL2 FGD5 FGF4 FGGY FH FHIT FILIP1 FLI1 FLT1 FMN1 FMNL3 FMO5 FNBP1 FNDC3B FOXJ3 FOXK1 FOXP2 FRAS1 FREM2 FSTL4 FSTL5 FYB1 FYB2 GAB1 GABRA1 GABRB1 GABRB2 GALM GALNT17 GALNT9 GASK1A GCNT2 GCSAML GFM1 GFRA2 GGACT GGH GGNBP2 GHRH GIMAP8 GIN1 GLI2 GLO1 GLRA3 GLYAT GMDS GMEB1 GMFG GNAO1 GNG2 GOLGA5 GPC5 GPM6A GPR158 GPR37 GPR61 GRIA4 GRIK2 GRIK4 GRK4 GRK5 GRM5 GRM7 GRM8 GSTCD GTF2E2 GTF3C4 GXYLT1 HAT1 HBP1 HDAC9 HDHD3 HEPHL1 HES4 HEXIM2 HIKESHI HIRA HK2 HMGCLL1 HMGN1 HNRNPA3 HOXB6 HSPA1A ICE2 ID3 IER5 IFI35 IFIT1 IFT46 IGDCC3 IGSF3 IL16 IL1R2 IMMP2L INTS2 INTS6 INVS IPO11 IQGAP1 IQSEC3 IRF2 IRX5 ITGAV ITGB2 ITGBL1 ITPK1 ITPKB ITPR2 JADE1 JAK1 JAML JAZF1 JCAD JMJD6 KANSL1 KCNH8 KCNJ6 KCNK10 KCNMA1 KCNN3 KCNS2 KCTD16 KCTD18 KCTD8 KDM2A KDM3B KHDRBS2 KIAA0232 KIAA0319 KIAA1217 KIAA1958 KIF13B KIF16B KIF5C KIRREL1 KLHL29 KLK10 KMT2C KMT5B KRT26 KSR2 KTN1 LAMA3 LAMB1 LAPTM4B LAPTM5 LARGE1 LCA5 LCLAT1 LCORL LDB1 LDB3 LDLR LEF1 LGR6 LIG1 LIMK2 LIN9 LIPT2 LMNB2 LNPEP LOXHD1 LPAR6 LPP LRBA LRFN2 LRMDA LRP1B LRP6 LRPPRC LRR1 LRRC27 LRRC74A LRRC8D LRRK2 LRRN3 LSM1 LSMEM1 LTBP1 LTN1 LUC7L3 LUZP2 LXN LYL1 MACROD1 MAGI2 MAGI3 MAML2 MAN1A1 MAN1A2 MAN1C1 MANEAL MAP3K4 MAPK8 MAPKAP1 MAST2 MBNL1 MBOAT1 MBOAT7 MCL1 MCM3AP MDM4 MED12L MED27 METTL25 METTL9 MEX3C MFSD8 MGMT MICU1 MICU2 MILR1 MLXIP MMD MME MPC2 MPP7 MPPED2 MRC1 MRPL20 MRPL58 MRPS11 MRPS28 MS4A7 MSL2 MSRB3 MTBP MTERF1 MTF1 MTHFD1L MTHFD2L MVD MX2 MYH10 MYH7 MYO18B MYO5B MYPOP MYT1 MZB1 NAALAD2 NAP1L1 NASP NAV3 NBAS NBEA NBEAL1 NCKAP5 NDE1 NDST4 NDUFV3 NEBL NECTIN1 NEK1 NELL1 NEMF NEO1 NFATC3 NGEF NIBAN1 NID1 NIPSNAP3A NKAIN2 NLGN2 NLRP5 NME9 NMT1 NOB1 NOC2L NOD1 NOL10 NOL4L NOTCH2 NPAS3 NPHP1 NPLOC4 NR3C1 NR5A2 NRP1 NSUN3 NT5DC1 NTM NTNG1 NTRK3 NUCKS1 NUMA1 NUP155 NXPH1 OAS1 OCA2 ODF2 OLA1 OLIG3 OR10S1 OR1L8 OR2A2 OR2B11 OR2C1 OR2T27 OR2T6 OR2W1 OR4A47 OR4N2 OR51Q1 OR51V1 OR52N1 ORC5 OSBPL10 OSBPL1A OSBPL9 OTUD6B OXR1 OXSR1 P4HA3 PAK1 PAK4 PAK5 PALM2AKAP2 PAN3 PANX1 PANX2 PAQR8 PARD3 PARD3B PARL PATE3 PBX1 PCDH15 PCDHB13 PCDHB4 PCDHGC5 PCED1A PCGF6 PCNX3 PCSK5 PDCD6IP PDE1C PDE3B PDE4D PDGFC PDGFRB PHC2 PHF14 PHF24 PIEZO2 PIGG PIK3CG PIK3R1 PIMREG PIP5K1B PITPNA PITPNC1 PIWIL2 PIWIL3 PKD1L1 PLA2G2D PLAC8 PLBD1 PLCE1 PLCH2 PLCL2 PLD5 PLEKHA2 PLEKHD1 PLEKHG3 PLLP PLOD2 PLPP5 POLA2 POMK PPARD PPARGC1A PPFIA2 PPFIBP2 PPIL2 PPM1D PPP1CC PPP1R12A PPP1R12C PPP1R15B PPP2R2A PPP2R2B PPP2R3A PPP2R5E PPP3CC PRELID3B PREX1 PREX2 PRKAG2 PRKAR2A PRKCA PRKCB PRKCE PRKD2 PRMT6 PRMT9 PRRC2B PRSS35 PRTFDC1 PSMC2 PTBP2 PTEN PTPN1 PTPN7 PTPRM PXT1 PYGL QKI RAB11FIP2 RAB27A RAB29 RAB3GAP2 RAB3IL1 RAD18 RAD51 RALGPS1 RALGPS2 RAP1GAP2 RAP1GDS1 RASAL2 RASGEF1B RASGRF2 RASSF5 RB1CC1 RBFOX1 RBM11 RBM33 RBMS1 RBMS3 REC114 RELN RELT RERE RERG RFTN1 RFX7 RGS7 RHBDL2 RILPL2 RIMS1 RIMS2 RIT2 RMP64 RNASEL RNF103 RNF115 RNF125 RNF13 RNF14 RNF146 RNF180 RNF220 RORA RPH3A RRP12 RSBN1L RSF1 RSRC2 RTKN2 RTN1 RTN4IP1 RUNX1T1 RYK RYR3 SACK1B SAE1 SAMD12 SAMSN1 SANBR SART3 SCLT1 SCN8A SCP2D1 SDC2 SEL1L SEL1L3 SELL SEMA3E SENP6 SERHL2 SERINC5 SERTAD2 SETBP1 SF3B3 SGK1 SGSM1 SH3BP2 SH3TC2 SHOX2 SHROOM3 SIAH1 SIDT2 SIK3 SIX4 SKOR2 SKP2 SLAMF1 SLC14A2 SLC17A1 SLC1A2 SLC20A2 SLC22A23 SLC25A17 SLC25A25 SLC25A37 SLC26A7 SLC26A8 SLC2A1 SLC2A13 SLC2A2 SLC30A5 SLC30A9 SLC38A9 SLC44A5 SLC8A3 SLC9C2 SLMAP SMAP1 SMC1B SMG6 SMG7 SND1 SNX10 SNX17 SNX25 SNX3 SNX31 SNX7 SOCS2 SORCS3 SORT1 SOWAHC SOX1 SOX9 SP1 SP4 SPATA31F1 SPATA9 SPECC1L SPG11 SPIRE1 SPOCK1 SPOCK3 SPRED1 SPTLC2 SRGAP3 SRPK1 SRPK2 SSC4D SSH1 SSH2 ST6GALNAC5 ST7 STAB2 STAG1 STAM STEAP4 STK3 STK36 STPG2 STRADA STRN3 STX18 STX8 SUCLG2 SUCO SUDS3 SULT4A1 SUMO1 SV2C SVEP1 SYDE1 SYN2 SYNE1 SYNE2 SYNPR SYT10 SYT11 SYT7 TACC1 TACR3 TANGO6 TAOK3 TASP1 TATDN1 TAX1BP1 TBC1D1 TBC1D23 TBC1D2B TBC1D5 TBR1 TBX3 TCF12 TCF20 TCF7L2 TCFL5 TCN1 TENM3 TENT4B TESK2 TET3 TEX12 TFF1 TGFBR2 THADA THEMIS2 THOC3 THOC7 THSD4 TIAM1 TLL1 TM9SF2 TMC1 TMCC1 TMEM108 TMEM116 TMEM132B TMEM132D TMEM150C TMEM163 TMEM64 TMEM87B TMOD3 TMPO TMPRSS6 TMTC1 TMTC2 TNFAIP8 TNFRSF11A TNKS TNRC6B TOM1L2 TOP1 TOP3B TOR1AIP1 TOR1AIP2 TPP2 TPST1 TRAPPC9 TREH TRIB2 TRIM37 TRIM44 TRMT13 TROAP TRPC3 TRPM3 TRPS1 TRPV5 TSHZ3 TSPAN2 TSPAN5 TSPYL4 TTC28 TTC39A TTC6 TTLL11 TUBB2B TUBG2 TUSC3 TUT7 TWSG1 TXN2 TXNIP UBA3 UBAC2 UBASH3A UBE2G1 UBE2G2 UBE2H UBE2K UBE2V2 UBN2 UBR5 UBXN4 UCHL1 UIMC1 ULK4 UMODL1 UNC119B UNC13B UNC79 UPB1 URB2 USH2A USO1 USP3 UST UTRN VANGL2 VAPA VCPIP1 VMP1 VNN1 VPS13D VPS26B VPS36 VPS51 VSTM2L VWA8 WAPL WDFY3 WDFY4 WDR19 WDR35 WDR93 WDTC1 WFDC6 WIPF3 WNK1 WNT7A WRNIP1 WWOX XAF1 XKR4 XPOT XRCC1 XRCC4 XRCC5 YES1 YME1L1 YTHDC2 YWHAE ZBED4 ZBTB1 ZBTB2 ZBTB34 ZBTB35 ZBTB8A ZC3HAV1 ZFAND3 ZFHX3 ZFPM2 ZIC4 ZKSCAN8 ZMAT4 ZNF140 ZNF215 ZNF407 ZNF507 ZNF540 ZNF564 ZNF624 ZNF76 ZNF852 ZWINT
